Paper: PMC8792531 (part 3 of 3)
Gene lists read by software from the paper's tables and supplementary files (Rummagene). Names were converted to human gene symbols, whatever the organism studied; row order is not kept.

Column: 13073_2022_1013_MOESM10_ESM.xlsx-20_Comparison_of_all-Common_3; 13073_2022_1013_MOESM10_ESM.xlsx-21_2_or_more_studies-Wang_Studies
Caption: of our studies, similar SARS-CoV-2 screens in human Huh-7.5 [11, 12, 15] and A549 [**10**]  Additional file 10. Reanalysis of published human CRISPR screen data sets
Genes (9): ACE2, B3GAT3, EXOC2, EXT1, EXTL3, MBTPS2, SCAP, TMEM106B, VAC14

Column: 13073_2022_1013_MOESM10_ESM.xlsx-20_Comparison_of_all-2_or_more_studies; 13073_2022_1013_MOESM10_ESM.xlsx-21_2_or_more_studies-Unnamed_0; 13073_2022_1013_MOESM10_ESM.xlsx-21_2_or_more_studies-Unnamed_36
Caption: of our studies, similar SARS-CoV-2 screens in human Huh-7.5 [11, 12, 15] and A549 [**10**]  Additional file 10. Reanalysis of published human CRISPR screen data sets
Genes (32): ACE2, ALG5, ARVCF, ATP6V1A, ATP6V1G1, B3GAT3, CCZ1B, CNOT4, CTSL, DNM2, EXOC2, EXT1, EXTL3, GDI2, LUC7L2, LYSET, MBTPS2, PIK3C3, RAB7A, RNH1, SCAF4, SCAP, SELENOI, SLC30A1, SLC33A1, SNX27, TMEM106B, TMEM41B, VAC14, VPS35, WDR81, WDR91

Column: 13073_2022_1013_MOESM10_ESM.xlsx-21_2_or_more_studies-Grodzki_et_al_1st_Study_0_01_Covid_HEK293T-Ace2
Caption: of our studies, similar SARS-CoV-2 screens in human Huh-7.5 [11, 12, 15] and A549 [**10**]  Additional file 10. Reanalysis of published human CRISPR screen data sets
Genes (10): ALG5, ARVCF, DNM2, ID1, LYSET, SCAF4, SLC30A1, SLC33A1, TMEM41B, VAC14

Column: 13073_2022_1013_MOESM10_ESM.xlsx-21_2_or_more_studies-Grodzki_et_al_2nd_study_-_0_1_MOI_Covid_HEK293T-Ace2
Caption: of our studies, similar SARS-CoV-2 screens in human Huh-7.5 [11, 12, 15] and A549 [**10**]  Additional file 10. Reanalysis of published human CRISPR screen data sets
Genes (13): ACE2, CCZ1B, CTSL, GDI2, LUC7L2, LYSET, RAB7A, RNH1, SELENOI, SNX27, VPS35, WDR81, WDR91

Column: 13073_2022_1013_MOESM10_ESM.xlsx-21_2_or_more_studies-Unnamed_37
Caption: of our studies, similar SARS-CoV-2 screens in human Huh-7.5 [11, 12, 15] and A549 [**10**]  Additional file 10. Reanalysis of published human CRISPR screen data sets
Genes (9): ACE2, ATP6V1A, ATP6V1G1, CNOT4, CTSL, PIK3C3, RAB7A, SNX27, VPS35

Column: 13073_2022_1013_MOESM10_ESM.xlsx-21_2_or_more_studies-Unnamed_42
Caption: of our studies, similar SARS-CoV-2 screens in human Huh-7.5 [11, 12, 15] and A549 [**10**]  Additional file 10. Reanalysis of published human CRISPR screen data sets
Genes (9): ACE2, ATP6V1G1, CCZ1B, CTSL, DNM2, RAB7A, SNX27, VPS35, WDR91

Column: 13073_2022_1013_MOESM10_ESM.xlsx-21_2_or_more_studies-Unnamed_47
Caption: of our studies, similar SARS-CoV-2 screens in human Huh-7.5 [11, 12, 15] and A549 [**10**]  Additional file 10. Reanalysis of published human CRISPR screen data sets
Genes (31): ACE2, ALG5, ARVCF, ATP6V1A, ATP6V1G1, B3GAT3, CCZ1B, CNOT4, CTSL, DNM2, EXOC2, EXT1, EXTL3, GDI2, LUC7L2, LYSET, MBTPS2, PIK3C3, RAB7A, RNH1, SCAF4, SCAP, SELENOI, SLC30A1, SLC33A1, SNX27, TMEM106B, TMEM41B, VAC14, VPS35, WDR81

Column: 13073_2022_1013_MOESM10_ESM.xlsx-21_2_or_more_studies-Schneider_Studies_FDR_0_25
Caption: of our studies, similar SARS-CoV-2 screens in human Huh-7.5 [11, 12, 15] and A549 [**10**]  Additional file 10. Reanalysis of published human CRISPR screen data sets
Genes (25): ALG5, ATP6V1A, ATP6V1G1, B3GAT3, CCZ1B, CTSL, DNM2, EXOC2, EXT1, EXTL3, GDI2, LUC7L2, LYSET, MBTPS2, PIK3C3, RNH1, SCAP, SELENOI, SLC30A1, SLC33A1, TMEM106B, TMEM41B, VAC14, VPS35, WDR81

Column: 13073_2022_1013_MOESM10_ESM.xlsx-21_2_or_more_studies-Unnamed_53
Caption: of our studies, similar SARS-CoV-2 screens in human Huh-7.5 [11, 12, 15] and A549 [**10**]  Additional file 10. Reanalysis of published human CRISPR screen data sets
Genes (20): ACE2, ARVCF, B3GAT3, CCZ1B, CNOT4, CTSL, EXOC2, EXT1, EXTL3, GDI2, LUC7L2, MBTPS2, SCAF4, SCAP, SELENOI, SLC30A1, SLC33A1, TMEM106B, TMEM41B, VAC14

Column: 13073_2022_1013_MOESM10_ESM.xlsx-22_2_or_more_summary-Unnamed_0
Caption: of our studies, similar SARS-CoV-2 screens in human Huh-7.5 [11, 12, 15] and A549 [**10**]  Additional file 10. Reanalysis of published human CRISPR screen data sets
Genes (33): ACE2, ALG5, ARVCF, ATP6V1A, ATP6V1G1, B3GAT3, CCZ1B, CNOT4, CTSL, DNM2, EXOC2, EXT1, EXTL3, GDI2, ID1, LUC7L2, LYSET, MBTPS2, PIK3C3, RAB7A, RNH1, SCAF4, SCAP, SELENOI, SLC30A1, SLC33A1, SNX27, TMEM106B, TMEM41B, VAC14, VPS35, WDR81, WDR91

Column: 13073_2022_1013_MOESM10_ESM.xlsx-28_Strings_Cluster-Unnamed_4
Caption: of our studies, similar SARS-CoV-2 screens in human Huh-7.5 [11, 12, 15] and A549 [**10**]  Additional file 10. Reanalysis of published human CRISPR screen data sets
Genes (20): ATP6V1A, ATP6V1G1, B3GAT3, CCZ1B, CTSL, DNM2, EXOC2, EXT1, EXTL3, GDI2, MBTPS2, PIK3C3, RAB7A, SCAP, SNX27, TMEM41B, VAC14, VPS35, WDR81, WDR91

Column: 13073_2022_1013_MOESM8_ESM.xlsx-5_OC43_comparisons-OC43_Resistant_Initial_Infection_MOI_0_01_FDR_0_25; 13073_2022_1013_MOESM8_ESM.xlsx-5_OC43_comparisons-All_three; 13073_2022_1013_MOESM8_ESM.xlsx-6_OC43_All_three-All_three
Caption: functional categories in Fig. 4D. The full data set is available in Additional file **8**  Additional file 8. HEK293T-Ace2 OC43 CRISPR study analysis
Genes (35): ADNP, ANO9, C1GALT1, CAMLG, CASD1, CCZ1, CCZ1B, GABPB1, GET1, GET3, GET4, IFITM1, IFITM2, MDH1, NXPE3, PTAR1, RAB7A, RMC1, SCARA5, SLC35A1, SLC35B2, SLC35D1, SLC39A9, SMARCA4, SMARCB1, SMARCC1, SUCO, TAPT1, TMED10, TMED2, TMEM41B, TXN, VMP1, WDR81, WDR91

Column: 13073_2022_1013_MOESM8_ESM.xlsx-5_OC43_comparisons-OC43_Resistant_ReInfection_MOI_0_01_FDR_0_25
Caption: functional categories in Fig. 4D. The full data set is available in Additional file **8**  Additional file 8. HEK293T-Ace2 OC43 CRISPR study analysis
Genes (94): ABCB6, ADNP, ANO9, ARID1A, BET1L, BSPRY, BTNL9, C1GALT1, C5AR2, CAMLG, CASD1, CCZ1, CCZ1B, CLMB, COMMD4, CRACR2B, CYB5D1, DAAM1, DNAH9, DOCK5, DOK2, EDC4, EXT2, FOXL2, GABPB1, GET1, GET3, GET4, HSD17B1, IFITM1, IFITM2, IFITM3, INPP5K, IRF7, ITGB8, KMT2D, KRTAP5-6, KRTAP5-7, LASP1, LTBP4, MAST4, MDH1, NDUFS3, NLRP10, NR5A1, NXPE3, OR4S1, OR52B2, PACSIN3, PANO1, PERM1, PHRF1, PLPP4, POU2F3, PTAR1, RAB7A, RASSF7, RMC1, SCARA5, SCGB1C2, SEC61B, SIGIRR, SLC25A22, SLC35A1, SLC35B2, SLC35D1, SLC39A9, SLC4A11, SMARCA4, SMARCB1, SMARCC1, SPHK1, SUCO, TAPT1, TM9SF3, TMED10, TMED2, TMEM41B, TRAF3IP2, TRIM6-TRIM34, TSPAN32, TXN, TXNRD1, VAC14, VEZF1, VMP1, VPS11, VPS16, VPS18, VPS29, WDR81, WDR91, XYLT2, YBX3

Column: 13073_2022_1013_MOESM8_ESM.xlsx-5_OC43_comparisons-OC43_Resistant_ReInfection_MOI_0_1_FDR_0_25
Caption: functional categories in Fig. 4D. The full data set is available in Additional file **8**  Additional file 8. HEK293T-Ace2 OC43 CRISPR study analysis
Genes (87): ABCB6, ADNP, ANO9, ARID1A, BTNL9, C1GALT1, C5AR2, CAMLG, CASD1, CBX1, CCDC93, CCZ1, CCZ1B, CIMAP1A, CLMB, COMMD3, COMMD4, CRACR2B, DNAH9, DOCK5, DOK2, EXT2, FAT2, FOXL2, GABPB1, GET1, GET3, GET4, IFITM1, IFITM2, IFITM3, INPP5K, INTS12, IRF7, ITGB8, KMT2D, KRTAP5-7, LTBP4, LYSET, MARCHF4, MAST4, MDH1, NXPE3, OR52B2, PANO1, PERM1, PHRF1, PTAR1, RAB7A, RASSF7, RMC1, SCARA5, SCGB1C2, SEC61B, SERP1, SIGIRR, SLC35A1, SLC35B2, SLC35D1, SLC39A13, SLC39A9, SLC4A11, SMARCA4, SMARCB1, SMARCC1, SPHK1, SUCO, TAPT1, TM9SF3, TMED10, TMED2, TMEM11, TMEM41B, TRAF3IP2, TRAF4, TXN, TXNRD1, VAC14, VEZF1, VMP1, VPS11, VPS16, VPS18, VPS29, WDR81, WDR91, YBX3

Column: 13073_2022_1013_MOESM8_ESM.xlsx-7_OC43_Sorted-Gene_ID
Caption: functional categories in Fig. 4D. The full data set is available in Additional file **8**  Additional file 8. HEK293T-Ace2 OC43 CRISPR study analysis
Genes (36): ADNP, ANO9, C1GALT1, CAMLG, CASD1, CCZ1, CCZ1B, GABPB1, GET1, GET3, GET4, IFITM1, IFITM2, MDH1, NXPE3, PTAR1, RAB7A, RMC1, SCARA5, SLC35A1, SLC35B2, SLC35D1, SLC39A9, SMARCA4, SMARCB1, SMARCC1, SUCO, TAPT1, TMED10, TMED2, TMEM41B, TXN, VMP1, VPS16, WDR81, WDR91

Column: 13073_2022_1013_MOESM8_ESM.xlsx-11_OC43_3of3_Clusters-protein_name
Caption: functional categories in Fig. 4D. The full data set is available in Additional file **8**  Additional file 8. HEK293T-Ace2 OC43 CRISPR study analysis
Genes (25): ADNP, CAMLG, CCZ1, CCZ1B, GET1, GET3, GET4, IFITM1, IFITM2, MDH1, RAB7A, RMC1, SLC35A1, SLC35B2, SLC35D1, SMARCA4, SMARCB1, SMARCC1, SUCO, TAPT1, TMED10, TMED2, TXN, WDR81, WDR91

Column: 13073_2022_1013_MOESM8_ESM.xlsx-18_OC43_2of3_Clusters-protein_name
Caption: functional categories in Fig. 4D. The full data set is available in Additional file **8**  Additional file 8. HEK293T-Ace2 OC43 CRISPR study analysis
Genes (43): ADNP, ANO9, ARID1A, CAMLG, CCZ1, CCZ1B, COMMD4, EXT2, GET1, GET3, GET4, IFITM1, IFITM2, IFITM3, IRF7, KMT2D, MAST4, MDH1, PERM1, PHRF1, RAB7A, RASSF7, RMC1, SEC61B, SIGIRR, SLC35A1, SLC35B2, SLC35D1, SMARCA4, SMARCB1, SMARCC1, SUCO, TAPT1, TMED10, TMED2, TXN, TXNRD1, VPS11, VPS16, VPS18, VPS29, WDR81, WDR91

Column: 13073_2022_1013_MOESM6_ESM.xlsx-7_HEK_SARS0_01_initial_FDR_0_25-SARS-Co-V2_initial_0_01_MOI_infection; 13073_2022_1013_MOESM6_ESM.xlsx-10_HEK_SARS_0_01_RIComFDR_0_25-SARS-Co-V2_initial_0_01_MOI_infection; 13073_2022_1013_MOESM6_ESM.xlsx-13HEK_SARS_0_1RICommonFDR_0_25-SARS-Co-V2_initial_0_01_MOI_infection; 13073_2022_1013_MOESM6_ESM.xlsx-14_HEK_SARS_Resistant_FDR_0_25-SARS-Co-V2_initial_0_01_MOI_infection
Caption: are indicated in Fig. 3A–C. The full data set is available in Additional file **6**  Additional file 6. HEK293T-Ace2 SARS-CoV-2 CRISPR Study 1 analysis
Genes (48): ALG5, ALG9, BAX, CCM2, CCZ1, CDH2, CIMIP1, CT45A2, CTSL, DAZ3, DNM2, EDC4, EPN1, FAM107B, FBXW10, FGFR1, GPATCH1, INTS12, KBTBD6, KPTN, LIN28B, LYSET, NF2, NPRL3, NUDT15, PIK3C3, RMC1, SEC14L1, SEC63, SLC33A1, SLC5A10, SLC8A1, SMCHD1, SMIM11, TAPT1, TBC1D7, TMEM154, TP53, UBE2Q1, UFM1, UGGT2, UVRAG, WASL, WDR7, XPO5, ZNF100, ZNF146, ZNF577

Column: 13073_2022_1013_MOESM6_ESM.xlsx-8_HEK_SARS_RI_0_01_FDR_0_25-SARS-Co-V2_Reinfection_MOI_0_01; 13073_2022_1013_MOESM6_ESM.xlsx-10_HEK_SARS_0_01_RIComFDR_0_25-SARS-Co-V2_Reinfection_MOI_0_01
Caption: are indicated in Fig. 3A–C. The full data set is available in Additional file **6**  Additional file 6. HEK293T-Ace2 SARS-CoV-2 CRISPR Study 1 analysis
Genes (51): ALG5, ALG9, ARVCF, BAX, C19orf44, CARM1, CCDC28A, CCM2, CLEC16A, DEPDC5, DISP2, DNAH2, DNM2, EDC4, EPN1, ERGIC3, ERICH6B, FBXW10, FLVCR2, GUCY2D, IGSF11, INTS12, INTS6, ITFG2, KBTBD6, LYSET, MPLKIP, NAGPA, NEFL, PAN3, PDIA6, PKHD1L1, POM121L12, RAB33B, RBM14-RBM4, RFX7, RFXAP, RNF7, SCAF4, SLC12A5, SLC30A1, SLC33A1, SLC36A1, SMCHD1, TBC1D7, THAP7, TLNRD1, TP53, VAC14, XRN1, ZNF287

Column: 13073_2022_1013_MOESM6_ESM.xlsx-9HEK_SARS_RI_ext_0_01_FDR_0_25-SARS-Co-V2_Reinfection_MOI_0_01_extended; 13073_2022_1013_MOESM6_ESM.xlsx-10_HEK_SARS_0_01_RIComFDR_0_25-SARS-Co-V2_Reinfection_MOI_0_01_extended
Caption: are indicated in Fig. 3A–C. The full data set is available in Additional file **6**  Additional file 6. HEK293T-Ace2 SARS-CoV-2 CRISPR Study 1 analysis
Genes (30): ALG5, ANKFY1, BAX, CCDC28A, DECR1, DISP2, DNM2, EDC4, ERGIC3, ERICH6B, FBXW10, GUCY2D, INTS12, INTS6, ITFG2, KRTAP22-2, LYSET, NAGPA, NTN1, PDIA6, PKHD1L1, SLC30A1, SLC33A1, TBC1D7, TLNRD1, TP53, TSC2, URAD, WDR35, ZDHHC5

Column: 13073_2022_1013_MOESM6_ESM.xlsx-10_HEK_SARS_0_01_RIComFDR_0_25-Unnamed_0
Caption: are indicated in Fig. 3A–C. The full data set is available in Additional file **6**  Additional file 6. HEK293T-Ace2 SARS-CoV-2 CRISPR Study 1 analysis
Genes (27): ALG5, ALG9, BAX, CCDC28A, CCM2, DISP2, DNM2, EDC4, EPN1, ERGIC3, ERICH6B, FBXW10, GUCY2D, INTS12, INTS6, ITFG2, KBTBD6, LYSET, NAGPA, PDIA6, PKHD1L1, SLC30A1, SLC33A1, SMCHD1, TBC1D7, TLNRD1, TP53

Column: 13073_2022_1013_MOESM6_ESM.xlsx-10_HEK_SARS_0_01_RIComFDR_0_25-2of3_SARS-Co-V2_Initial_0_1_RI_0_01_and_0_01_extended
Caption: are indicated in Fig. 3A–C. The full data set is available in Additional file **6**  Additional file 6. HEK293T-Ace2 SARS-CoV-2 CRISPR Study 1 analysis
Genes (28): ALG5, ALG9, BAX, CCDC28A, CCM2, DISP2, DNM2, EDC4, EPN1, ERGIC3, ERICH6B, FBXW10, GUCY2D, ID1, INTS12, INTS6, ITFG2, KBTBD6, LYSET, NAGPA, PDIA6, PKHD1L1, SLC30A1, SLC33A1, SMCHD1, TBC1D7, TLNRD1, TP53

Column: 13073_2022_1013_MOESM6_ESM.xlsx-11_HEK_SARS_RI_0_1_FDR_0_25-HEK_SARS_RI_0_1_FDR_0_25; 13073_2022_1013_MOESM6_ESM.xlsx-13HEK_SARS_0_1RICommonFDR_0_25-HEK_SARS_RI_0_1_FDR_0_25
Caption: are indicated in Fig. 3A–C. The full data set is available in Additional file **6**  Additional file 6. HEK293T-Ace2 SARS-CoV-2 CRISPR Study 1 analysis
Genes (57): ALG5, ALG9, ARVCF, CCM2, CCZ1, CDH2, DAZ3, DNAH2, DNM2, EDC4, ERICH6B, FBXW10, FIBP, FOXC1, FUT3, GFRAL, GPR108, GPR183, HAPSTR1, HERPUD2, HS3ST3B1, IGSF11, INTS12, INTS6, ITFG2, KBTBD6, KCNAB3, KICS2, LYSET, MOSPD1, MPLKIP, MYH13, NAGPA, PDIA6, PIK3IP1, PPP1R3B, RABGEF1, RFX7, RFXAP, RMC1, RND3, RNF7, SARNP, SCAF4, SEC63, SLC30A1, SMCHD1, TBC1D7, THAP7, TLNRD1, TMEM39A, TMEM41B, TP53, URAD, VAC14, WDR35, XRN1

Column: 13073_2022_1013_MOESM6_ESM.xlsx-12_HEKSARS_RI_ext_0_1_FDR_0_25-SARS-Co-V2_Reinfection_MOI_0_1_extended_growth; 13073_2022_1013_MOESM6_ESM.xlsx-13HEK_SARS_0_1RICommonFDR_0_25-SARS-Co-V2_Reinfection_MOI_0_1_extended_growth; 13073_2022_1013_MOESM6_ESM.xlsx-14_HEK_SARS_Resistant_FDR_0_25-SARS-Co-V2_Reinfection_MOI_0_1_extended
Caption: are indicated in Fig. 3A–C. The full data set is available in Additional file **6**  Additional file 6. HEK293T-Ace2 SARS-CoV-2 CRISPR Study 1 analysis
Genes (18): ALG5, DECR1, DNM2, EDC4, ERGIC3, ITFG2, LYSET, NAGPA, PDIA6, PLEKHH3, RCE1, RFXAP, SLC30A1, SLC33A1, TBC1D7, TLNRD1, TP53, URAD

Column: 13073_2022_1013_MOESM6_ESM.xlsx-13HEK_SARS_0_1RICommonFDR_0_25-Unnamed_0; 13073_2022_1013_MOESM6_ESM.xlsx-13HEK_SARS_0_1RICommonFDR_0_25-2of3_SARS-Co-V2_Initial_RI_0_1_and_0_1_extended
Caption: are indicated in Fig. 3A–C. The full data set is available in Additional file **6**  Additional file 6. HEK293T-Ace2 SARS-CoV-2 CRISPR Study 1 analysis
Genes (25): ALG5, ALG9, CCM2, CCZ1, CDH2, DAZ3, DNM2, EDC4, FBXW10, INTS12, ITFG2, KBTBD6, LYSET, NAGPA, PDIA6, RFXAP, RMC1, SEC63, SLC30A1, SLC33A1, SMCHD1, TBC1D7, TLNRD1, TP53, URAD

Column: 13073_2022_1013_MOESM6_ESM.xlsx-14_HEK_SARS_Resistant_FDR_0_25-SARS-Co-V2_Reinfection_MOI_0_01
Caption: are indicated in Fig. 3A–C. The full data set is available in Additional file **6**  Additional file 6. HEK293T-Ace2 SARS-CoV-2 CRISPR Study 1 analysis
Genes (72): ALG5, ALG9, ARVCF, ATP6V0E1, ATXN1L, BAX, C19orf44, CARM1, CCDC28A, CCM2, CCZ1, CDH2, CLEC16A, DEPDC5, DISP2, DNAH2, DNM2, DRGX, DUSP18, EDC4, EPN1, EQTN, ERGIC3, ERICH6B, FBXW10, FGF5, FLVCR2, FRY, GDAP1L1, GRIA2, GUCY2D, HAPSTR1, IGSF11, INTS12, INTS6, ITFG2, KBTBD6, LYSET, MPLKIP, MYH13, NAGPA, NEFL, NPRL2, PAN3, PDIA6, PKHD1L1, POM121L12, PRSS12, RAB33B, RBM14-RBM4, RFX7, RFXAP, RNF7, SACK1G, SARNP, SCAF4, SEC63, SLC12A5, SLC30A1, SLC33A1, SLC36A1, SMCHD1, TBC1D7, THAP7, TLNRD1, TMEM39A, TMEM41B, TP53, VAC14, WDR81, XRN1, ZNF287

Column: 13073_2022_1013_MOESM6_ESM.xlsx-14_HEK_SARS_Resistant_FDR_0_25-SARS-Co-V2_Reinfection_MOI_0_01_extended
Caption: are indicated in Fig. 3A–C. The full data set is available in Additional file **6**  Additional file 6. HEK293T-Ace2 SARS-CoV-2 CRISPR Study 1 analysis
Genes (39): ALG5, ANKFY1, BAX, CAV3, CCDC28A, CDKN2A, CHST12, DDIT4, DECR1, DISP2, DNM2, EDC4, ERGIC3, ERICH6B, FBXW10, GUCY2D, INTS12, INTS6, ITFG2, KRTAP10-4, KRTAP22-2, LYSET, NAGPA, NTN1, NTSR1, ODAM, PDIA6, PKHD1L1, RAB1B, SLC30A1, SLC33A1, SOCS7, TBC1D7, TLNRD1, TP53, TSC2, URAD, WDR35, ZDHHC5

Column: 13073_2022_1013_MOESM6_ESM.xlsx-14_HEK_SARS_Resistant_FDR_0_25-SARS-Co-V2_Reinfection_MOI_0_1
Caption: are indicated in Fig. 3A–C. The full data set is available in Additional file **6**  Additional file 6. HEK293T-Ace2 SARS-CoV-2 CRISPR Study 1 analysis
Genes (58): ALG5, ALG9, ARVCF, CCM2, CCZ1, CDH2, DAZ3, DNAH2, DNM2, EDC4, ERGIC3, ERICH6B, FBXW10, FIBP, FOXC1, FUT3, GFRAL, GPR108, GPR183, HAPSTR1, HERPUD2, HS3ST3B1, IGSF11, INTS12, INTS6, ITFG2, KBTBD6, KCNAB3, KICS2, LYSET, MOSPD1, MPLKIP, MYH13, NAGPA, PDIA6, PIK3AP1, PIK3IP1, PPP1R3B, RABGEF1, RFX7, RFXAP, RMC1, RNF7, SARNP, SCAF4, SEC63, SLC30A1, SMCHD1, TBC1D7, THAP7, TLNRD1, TMEM39A, TMEM41B, TP53, URAD, VAC14, WDR35, XRN1

Column: 13073_2022_1013_MOESM6_ESM.xlsx-14_HEK_SARS_Resistant_FDR_0_25-Unnamed_26; 13073_2022_1013_MOESM6_ESM.xlsx-16_HEK_SARS_study_1_summary-ID; 13073_2022_1013_MOESM6_ESM.xlsx-16_HEK_SARS_study_1_summary-ID_1
Caption: are indicated in Fig. 3A–C. The full data set is available in Additional file **6**  Additional file 6. HEK293T-Ace2 SARS-CoV-2 CRISPR Study 1 analysis
Genes (51): ALG5, ALG9, ARVCF, BAX, CCDC28A, CCM2, CCZ1, CDH2, DAZ3, DECR1, DISP2, DNAH2, DNM2, EDC4, EPN1, ERGIC3, ERICH6B, FBXW10, GUCY2D, HAPSTR1, IGSF11, INTS12, INTS6, ITFG2, KBTBD6, LYSET, MPLKIP, MYH13, NAGPA, PDIA6, PKHD1L1, RFX7, RFXAP, RMC1, RNF7, SARNP, SCAF4, SEC63, SLC30A1, SLC33A1, SMCHD1, TBC1D7, THAP7, TLNRD1, TMEM39A, TMEM41B, TP53, URAD, VAC14, WDR35, XRN1
